Paper: PMC6639368
Gene lists read by software from the paper's tables and supplementary files (Rummagene). Names were converted to human gene symbols, whatever the organism studied; row order is not kept.

Column: 41467_2019_10987_MOESM6_ESM.xlsx-Sheet1-Unnamed_1
Caption: Fifty-four nonsynonymous mutations in **3**  Supplementary Data 3
Genes (57): CHRAC1, INO80, PALB2, TP53, NFATC2IP, ELOA, SLX4, UVSSA, ANKRD28, BRCA1, TDG, POLE, PARP1, RAD51B, ARID1A, POLB, NEIL3, PPP6R2, BRCA2, SMARCAD1, RFC5, STAG1, ARID2, TERT, LIG3, RAD23A, ANKRD52, FANCA, ATR, FANCG, PDS5B, DNA2, MPG, PAXIP1, ARID1B, CHEK1, OGG1, POLR2A, ERCC2, TNKS, PBRM1, POLR2B, LIG1, TIMELESS, HES1, XRCC4, SMG6, SHPRH, ERCC6, UIMC1, TP53BP1, EYA1, ACTR5, PDS5A, MBD4, TOP3A, ATM
